Paper: PMC5217639
Source: Rummagene, which extracts columns of genes from supplementary tables. Genes are given as human symbols even where the study used another organism, and not in the table's order.

Column: 12859_2016_Article_1411.nxml--Protein
Caption: S/T-P-X-R/K/H motif when sites that were confirmed in cells were used. We used PhosphoSitePlus [**1**]  Information on human CDK2 substrates confirmed by in vivo experimentsATRIPBRCA1CDKN2DCROCC iso2CtipDLG1Q12959EZH2FOXM1 iso2FOXO1AHIRAHR6AID3ING5LIG3ORC2Q13416p27p63p73PELP1PLZFQ05516PTPN2 iso2RbBP1P29374RPL12SIRT2Smad3P84022SMRTQ9T618NBS1
Genes (17): ID3 ORC2 BRCA1 DLG1 EZH2 HIRA ARHGAP24 RPL12 NCOR2 SIRT2 CDKN2D ATRIP ZBTB16 FOXO1 ING5 LIG3 PELP1
